Source: Rummagene, which extracts columns of genes from supplementary tables. Genes are given as human symbols even where the study used another organism, and not in the table's order.

Genes (23): AHSA1 ANGEL1 CACYBP CHMP6 CHORDC1 DERL3 DNAJA1 DNAJB1 DNAJB4 FAAP100 HSD17B7 HSP90AB1 HSPA6 HSPH1 LRIF1 MXD1 PCBP1 PPID PTGES3 SNX3 STIP1 TENT4B XXYLT1
Column: Data_Sheet_1.CSV--gene
Caption: divided them into 2 regions roughly (GM and WM, 20 samples in each group, **Supplementary Figure 1A**)  Click here for additional data file

Paper: PMC8907380
